Paper: PMC7006602
Source: Rummagene, which extracts columns of genes from supplementary tables. Genes are given as human symbols even where the study used another organism, and not in the table's order.

Column: Table_1.docx-0-Gene
Caption: prescribed in the primary health care setting to relatively large groups of patients (see **Supplementary Table 1**)  Click here for additional data file
Genes (6): CYP2C19, CYP2D6, HLA-B, VKORC1, CYP1A2, SLCO1B1
